Gene lists read by software from the paper's tables and supplementary files (Rummagene). Names were converted to human gene symbols, whatever the organism studied; row order is not kept.

Genes (5): BMP6, PDC, SLC40A1, TMPRSS6, IL6
Column: pharmaceuticals-12-00170.nxml--Target
Caption: [92] while resulting in an increase in serum iron and transferrin saturation levels [92] (**Table 1**)  Summary table of hepcidin and ferroportin agonists and antagonistsHepcidinBMP6Type 1 BMPRsIL-6PHDFPNTMPRSS6

Paper: PMC6958404
